Source: Rummagene, which extracts columns of genes from supplementary tables. Genes are given as human symbols even where the study used another organism, and not in the table's order.

Genes (125): ABRAXAS1, ACTB, ADAMTSL5, ADCY7, AGFG2, AGPAT1, ANKS6, AP4B1, ATG7, AURKA, BCL2L11, BCS1L, BPHL, BRPF3, BTD, CASP4, CD46, CDC42SE1, CDH16, CDK7, CENPT, CENPU, CEP63, CHRNA7, CNTNAP4, COL16A1, COL9A3, DAG1, DCUN1D4, DENND2B, ESPN, EVA1A, FAM149B1, FAM76A, FBXW11, FCHO2, GK, GOLGA4, GPATCH8, GSS, GSTP1, HARS1, HDAC10, KDM4C, KIF17, LCORL, LRRCC1, LTBP4, MGAT5, MTCP1, MUTYH, NAP1L1, NCOA1, NDRG4, NDUFS7, NEK6, NIF3L1, NPRL2, NRF1, NSMCE2, NUCB2, NUMA1, OBSCN, OSGEPL1, PALS2, PER3, PGAP2, PIDD1, PILRB, PIWIL2, PKP4, PLEKHA6, POU6F1, PPP2R5C, PPP6R3, PRELID2, PSD4, PYM1, RAB4A, RABGAP1L, RBX1, RECQL, RFC2, RHBDD3, RHEBL1, RNF146, RNF181, RPLP0, RPRD1A, RUFY2, RWDD3, SIGIRR, SLC12A3, SLC12A4, SLC20A2, SLC25A36, SLC38A12, SLC52A3, SLC9A8, SMAD2, SMG7, SP2, TCEAL8, TMEM254, TMEM267, TMEM50B, TMEM91, TNRC18, TPM1, TRIM16, TRIM26, TRPV1, UBE3A, UNKL, WASF1, WBP1, XRRA1, ZFX, ZHX3, ZNF181, ZNF30, ZNF346, ZNF44, ZNF668, ZNF81
Column: Supplementary-Table-S6.xls-AS-DEF_up-dw-Unnamed_1
Caption: Supplementary Table S6

Genes (124): ABRAXAS1, ACTB, ADAMTSL5, ADCY7, AGFG2, AGPAT1, ANKS6, AP4B1, ATG7, AURKA, BCL2L11, BCS1L, BPHL, BRPF3, BTD, CASP4, CD46, CDC42SE1, CDH16, CDK7, CENPT, CENPU, CEP63, CHRNA7, CNTNAP4, COL16A1, COL9A3, DAG1, DCUN1D4, DENND2B, ESPN, EVA1A, FAM149B1, FAM76A, FBXW11, FCHO2, GK, GOLGA4, GPATCH8, GSS, GSTP1, HARS1, HDAC10, KDM4C, KIF17, LCORL, LRRCC1, LTBP4, MGAT5, MTCP1, MUTYH, NAP1L1, NCOA1, NDRG4, NDUFS7, NEK6, NIF3L1, NPRL2, NRF1, NSMCE2, NUCB2, NUMA1, OBSCN, OSGEPL1, PER3, PGAP2, PIDD1, PILRB, PIWIL2, PKP4, PLEKHA6, POU6F1, PPP2R5C, PPP6R3, PRELID2, PSD4, PYM1, RAB4A, RABGAP1L, RBX1, RECQL, RFC2, RHBDD3, RHEBL1, RNF146, RNF181, RPLP0, RPRD1A, RUFY2, RWDD3, SIGIRR, SLC12A3, SLC12A4, SLC20A2, SLC25A36, SLC38A12, SLC52A3, SLC9A8, SMAD2, SMG7, SP2, TCEAL8, TMEM254, TMEM267, TMEM50B, TMEM91, TNRC18, TPM1, TRIM16, TRIM26, TRPV1, UBE3A, UNKL, WASF1, WBP1, XRRA1, ZFX, ZHX3, ZNF181, ZNF30, ZNF346, ZNF44, ZNF668, ZNF81
Column: Supplementary-Table-S6.xls-AS-DEF_up-dw-Unnamed_2
Caption: Supplementary Table S6

Genes (20): CALU, CCNA1, CCNA2, CCNC, CDK1, CDK4, CDK6, FXR1, GAPDH, GIGYF1, KRAS, MYBL2, NHSL3, PAPOLG, PER1, PRKAG2, SOX12, SPOP, TP53, XPO1
Column: biol-2022-0755.nxml--Gene_name
Caption: identified using RNA-sequencing. The primer sequences used for DEGs validation are also presented in **Table 1**  Primer sequences for qRT-PCRGAPDHSPOPCALUCCNA1CCNA2CCNCCDK1CDK4CDK6FXR1GIGYF1KIAA1522KRASMYBL2PAPOLGPER1PRKAG2SOX12TP53XPO1

Genes (18): CALU, CCNA1, CCNA2, CCNC, CDK1, CDK4, CDK6, FXR1, GIGYF1, KRAS, MYBL2, NHSL3, PAPOLG, PER1, PRKAG2, SOX12, TP53, XPO1
Column: Supplementary-Table-S8.xlsx-Sheet1-qPCR_results
Caption: Supplementary Table S8

Paper: PMC10628592
